Paper: PMC6416817
Source: Rummagene, which extracts columns of genes from supplementary tables. Genes are given as human symbols even where the study used another organism, and not in the table's order.

Column: ejifcc-30-067.nxml--Gene
Caption: resulting in haploinsufficiency have been identified for the genes that encode ribosomal proteins (40) (**Table 1**)  Mutations of ribosomal protein genes in Diamond Blackfan AnemiaRPL18RPL35RPS26RPS17RPS7RPS10RPL5RPL11RPL35ARPS24RPS19Others
Genes (8): RPL18 RPL35A RPL5 RPS17 RPS19 RPS24 RPS26 RPS7
